Paper: PMC9403478
Source: Rummagene, which extracts columns of genes from supplementary tables. Genes are given as human symbols even where the study used another organism, and not in the table's order.

Column: fphys-13-949498.nxml--Enzymes
Caption: wound healing. Histone methylation and acetylation are the most commonly studied mechanisms of wounds (**Table 1**)  Mechanisms and clinical values of histone modification in wound healingMLL1Setdb2Jmjd3PcGsJMJD3SETD2MOFHDACsHDAC6
Genes (5): KMT2A, KDM6B, HDAC6, KAT8, SETD2
